Source: Rummagene, which extracts columns of genes from supplementary tables. Genes are given as human symbols even where the study used another organism, and not in the table's order.

Genes (580): IFIH1, FIG4, BSCL2, HTR1B, PSMA5, ESR1, IL17F, SP3, TERT, TCF7L2, MC4R, CHCHD2, CDH5, MYH11, ADRB2, IFNL3, CTNNB1, CD274, IL27, MET, ERCC2, FMR1, PENK, SLC30A8, BST2, CHI3L1, CFLAR, NBR1, NAMPT, ATXN2, IFNG, TNFRSF10A, CD59, GABARAP, DTL, GRIN2D, BAX, PTK2, TLR3, GPR55, KIR2DS5, IGF1R, PIK3CG, CD40LG, IL21, SERPINE1, MTHFD1, CTLA4, TP63, DSG1, CD209, TNFSF11, ATG16L1, CYP2B6, PRKN, RBMS1, HLA-DRB1, PTPRA, PSMC2, JAK2, PSMB6, GPC3, EVI2A, IFNA16, SURF1, MMP8, NLRP3, ZNF804A, DRD1, KIR3DS1, IFNL4, IL33, BIRC5, MAPK1, ALDH2, NPPA, ACKR3, BRCA2, NPM1, ANO1, KIR2DL5A, PSMD4, IL1RN, IFNB1, MTHFR, RAD51, MGMT, F5, SAMHD1, CRP, RBX1, MED23, TARDBP, KIT, SUMO1, SOD2, ADIPOQ, PSMD13, NRAS, INPP5D, REEP5, NGF, MTDH, PSMD11, APOA5, ALDH1A1, PNOC, FTO, GLUD1, AURKB, PGR, TAS2R5, BCL2L1, ITGB2, CD4, FGF2, CFTR, C9orf72, CLEC16A, PRPS2, PSMD12, POU5F1, CBL, GHRL, NANOG, PSMD8, TNFRSF11B, ATP7A, E2F1, KDR, HGF, PTEN, BRAF, NQO1, MCL1, TRPV6, DICER1, PSMD7, SNRPB, PSMB10, NDUFS8, CYP3A4, GSTP1, IGF1, KRAS, SCARB1, HMGB1, POU2F2, DRD2, PSMD6, NPPC, NOTCH1, SPP1, IL10, CDKN2B, SNAI2, SMAD2, LEF1, CDKN2A, PPARA, MMP14, APOE, CCL11, LRRK2, CACNG1, IRF3, GOLPH3, GRN, IRF5, LILRA3, CD163, S100A9, PTPN22, APOBEC3G, EPO, PSMB1, EPAS1, NOS3, CYP1B1, MTR, GSTM1, SCNN1G, MDM2, IL2RA, RELB, COMT, VKORC1, SQSTM1, MAGEA1, TET2, SDHA, CDKN1A, TLR9, HTRA1, ATP13A2, AKT1, TNFSF13B, ADRB3, HLA-DQB1, RAP1A, PRMT5, HCCS, KIR2DS3, THPO, CAV3, FADS1, PARP1, NDUFS7, SH3GL2, PSMC3, SLC6A3, ACVRL1, PTGS2, IFITM3, OGG1, PARK7, APH1A, KIR2DL2, SLPI, HOXB13, HDAC1, GCK, FAS, PCSK5, ADRB1, CREBBP, HTR2A, CXCR4, SHC1, BRCA1, IDH2, PPARG, KCNJ11, KIR2DL3, GRIN3B, MAPK8, XIAP, MTNR1B, CYP2C9, PSMD9, APOBEC3B, MTOR, AIFM1, FKTN, NCOR1, EGFR, AP1G2, CDK2, DNMT3A, CAPN10, IL22, TNFRSF1B, TGFB1, C19orf12, THRSP, HIF1A, SLC18A2, CDH1, AGT, PSMD2, IL1R2, APP, NCSTN, PSMC6, SNCA, SLC1A1, ACVR1, MMP1, SOST, TMEM18, ERG, LGALS3, RARRES2, IL18, KIR2DS4, SP1, HHEX, TNF, CLPTM1L, RNF7, TRIM5, PLA2G6, LTB4R2, KIF1B, YAP1, INSIG2, GCKR, FKBP3, PPP1R1B, IKBKG, TNFRSF10B, NDP, TG, SLC6A4, PSMD3, IL1A, CFH, ACP5, ICAM1, IFNA2, ITGB5, CYP1A1, CHD7, PKM, CEP290, RIGI, PCSK9, NFE2L2, BMP2, SMAD1, SOX2, C1QB, AURKA, SNRPN, IL2, LEP, ITGB3, CCNT1, NCOA1, PSMB3, PRRT2, PTGIR, GLI1, PSMA3, FGF1, PTX3, PAPSS1, TNFRSF10C, XRCC1, BBS2, LCN2, NOS1AP, SIRT3, PSMD10, MKI67, KIR3DL3, C1QA, TLR7, PON1, SNURF, HIF1AN, IL4, F7, C5, HAVCR2, MTRR, VDR, BDNF, TNFAIP3, EZH2, FNDC5, IL17A, OFD1, ABCG2, TP73, PSMB2, FOXM1, PALB2, KLRK1, ANXA5, AR, RTN4, FA2H, ABCA1, CSMD1, APOC3, TOMM40, TNFSF10, FKBP5, MPZ, GSTT1, PIK3CA, NDUFAF2, CCL2, HLA-DRB3, CCR6, TREM2, TET1, IL32, BTK, ERCC1, PDGFRA, PRKAA1, SNAI1, TLR4, IGFBP1, DKK1, PSMC1, IDH1, CETP, NDUFA10, MMP2, BECN1, SIRT1, CHRNA5, HDAC5, ACE, CEACAM5, EP300, PSMD5, MUC16, FGF23, CNR1, PDPN, ATP1A3, SEMA3E, TSLP, FOXRED1, TGFBR2, NMU, PLAT, MCHR2, PRKAB1, IL23R, GATA3, AGER, TPH2, PSMC4, FASLG, FOXO3, GRIK2, PSME3, KLF4, DRD5, TRPA1, KCNQ1, ERN1, EED, AGTR1, ERCC4, HLA-DRA, PSMD1, ABCB1, STAT3, LOXL1, KEAP1, PSME4, LIN28B, CSF2, CDKAL1, MBL2, VEGFA, MYH9, FADS2, CASP3, UHRF1, NOD2, PSMB7, EPCAM, SULT1A1, WFDC2, APOBEC3F, CYP2E1, CHRNA3, ITGAV, GFRA2, ARMS2, ATN1, AMH, NPPB, MAVS, TMEM67, CXCL12, CDKN1B, GIGYF2, MAP2K2, WWTR1, APOL1, CIP2A, HLA-DQA2, FBXW7, GLP1R, ERBB2, CYP2D6, MYC, TRHR, CD44, KIR2DS1, CCND1, SEMG1, STAT4, TLR2, ATP7B, HFE, THADA, ESR2, HAMP, NDUFA2, ADAMTS13, GJB6, TOX3, TP53, HTR1A, UBE2I, FLT3, PTPN11, ZC3HAV1, XPC, PLAUR, RAB27A, AVPR2, HMOX1, NDUFAF6, IL1B, JAZF1, COX10, GJB2, F3, IGF2BP2, TYMS, BCS1L, RPH3A, GNPDA2, FUS, HLA-DRB5, IL37, BCHE, GDNF, NFKB1, IMP3, DCAF1, SELL, ANGPTL8, IRS1, NCOA4, PDCD1, FOXP3, RNASEH2C, NRG2, HDAC2, FGF21, ITGB1, PSMF1, ZEB1, CSF1R, IL13, NOS2, TBX21, CD14, FPR2, CALR, BCL2, BAP1, ALK, USP7, CCND3, MAOA, POSTN, CXCL8, FLG, PROM1, TM6SF2, NDUFA12, STIM1, GRIN3A, PNPLA3, CYP2C19, GNB3, NAT2, IL6, CCR5, MSX2, PIK3R1, IFNA1, SOX4, RBP4, BTRC, KCNJ5, XRCC3, WNT5A, CYP3A5, GRB2, EDNRA, MMP9, ADAM17, PEBP1, IFNA13, ULK1, BIN1, TWIST1
Column: 40246_2018_172_MOESM2_ESM.tsv--HGNC_symbol
Caption: particular years in which particular genes had unexpectedly large numbers of publications (Additional file **2**)  Gene-years with exceptional publication activity. Gene-years with a statistically significant excess of publications relative to the prediction of the Pfeiffer and Hoffmann model. For GWAS disease genes, the date of the first GWAS to identify that gene is also recorded. (TSV 45 KB)

Paper: PMC6090631
